Paper: PMC11847129
Source: Rummagene, which extracts columns of genes from supplementary tables. Genes are given as human symbols even where the study used another organism, and not in the table's order.

Column: mmc1.docx-1-Primer_set
Genes (20): ACADS, ACOX1, ATP7A, ATP7B, BCL2, CPT1A, CPT1B, CPT2, DBT, DLAT, DLD, FASN, FDX1, GAPDH, HMGCS2, MMP9, PDHA1, SCD, SLC31A1, VEGFA
